Source: Rummagene, which extracts columns of genes from supplementary tables. Genes are given as human symbols even where the study used another organism, and not in the table's order.

Genes (7): OFD1 CC2D2A PKHD1 NPHP3 NPHP1 TMEM237 NPHP4
Column: v1.xml-Table_1-Gene

Paper: PMC5057575
